Paper: PMC9664906 (part 2 of 3)
Gene lists read by software from the paper's tables and supplementary files (Rummagene). Names were converted to human gene symbols, whatever the organism studied; row order is not kept.

Column: NIHMS1844634-supplement-Table_S2.xlsx-Tab_S2-Table_S2_Positive_markers_for_each_cluster_of_rabbit_iBAT_SVF_cells
Caption: clustering of the gene expression profiles identified 9 cell populations (Figures 2A and S3A; **Table S2**)
Genes (1885): AARSD1, AATF, ABCA6, ABCE1, ABCF1, ABI1, ABI3BP, ABRACL, ACAA2, ACAP1, ACAT1, ACE, ACIN1, ACLY, ACO2, ACP1, ACSBG2, ACTA1, ACTG2, ACTN1, ACTN4, ACTR1A, ACTR2, ACYP1, ADA, ADAM12, ADAM23, ADAM9, ADAMTS1, ADAMTS12, ADAMTS16, ADAMTS18, ADAMTS2, ADAMTSL1, ADAMTSL3, ADAMTSL4, ADAR, ADGRD1, ADGRG1, ADI1, ADIPOR2, ADISSP, ADM, ADORA2B, AEBP1, AGTR1, AHCTF1, AHCY, AIF1, AIMP1, AK2, AK3, AKAP12, AKAP13, AKNA, AKR1A1, AKR1B1, ALDH1A1, ALDOA, ALG13, ALG5, ALOX5AP, AMOTL2, ANAPC16, ANGPTL2, ANGPTL4, ANKFY1, ANKRD23, ANKRD44, ANLN, ANP32B, ANTXR1, ANXA1, ANXA2, ANXA3, ANXA5, ANXA6, ANXA8, AOAH, AOX1, AP1M1, AP1S1, AP5S1, APBB1IP, APEH, APEX1, APH1B, APLP2, APMAP, APOD, APP, AQP3, ARF4, ARGLU1, ARHGAP15, ARHGAP18, ARHGAP29, ARHGAP30, ARHGAP4, ARHGAP5, ARHGDIB, ARHGEF25, ARHGEF3, ARHGEF6, ARID1A, ARID4A, ARL2BP, ARL6IP5, ARL6IP6, ARPC1A, ARPC1B, ARPC2, ARPC4, ARPC5, ARPC5L, ARPP19, ARRB2, ARRDC1, ASF1B, ASGR2, ASPM, ASPN, ATAD2, ATF3, ATG101, ATIC, ATP1B1, ATP1B3, ATP2B1, ATP5F1C, ATP5F1E, ATP5MC3, ATP5PD, ATP5PF, ATP6AP1, ATP6AP2, ATP6V0B, ATP6V0C, ATP6V0D1, ATP6V1B2, ATP6V1F, ATP6V1G1, ATP8B4, AUP1, AURKA, AURKB, AXL, B2M, BAG1, BAG3, BAK1, BATF, BAX, BAZ1A, BAZ1B, BAZ2A, BBLN, BCAP31, BCAS2, BCKDK, BCL2L12, BCO2, BET1, BGN, BICC1, BIN2, BLOC1S2, BLVRA, BLVRB, BMP1, BMP6, BOC, BPI, BPTF, BRD4, BRD7, BTAF1, BTF3, BTG2, BTK, BUB3, BUD31, BZW1, BZW2, C12orf57, C1QTNF2, C1S, C22orf39, C4BPA, C5orf24, CACYBP, CADM3, CALD1, CALM1, CALM2, CALML4, CALU, CAMLG, CANX, CAPG, CAPN2, CAPN6, CAPNS1, CAPZB, CASC3, CAT, CAV1, CAVIN3, CBX5, CCBE1, CCDC12, CCDC121, CCDC134, CCDC167, CCDC34, CCDC80, CCDC88A, CCDC93, CCL2, CCL21, CCL5, CCM2, CCN1, CCNB1, CCNB2, CCND2, CCND3, CCNE1, CCNL1, CCR4, CCT2, CCT3, CCT4, CCT5, CCT6A, CCT7, CCT8, CD14, CD2, CD200, CD247, CD248, CD27, CD28, CD302, CD320, CD34, CD37, CD38, CD3E, CD4, CD44, CD48, CD5, CD53, CD6, CD63, CD68, CD69, CD74, CD79B, CD82, CD9, CDC14B, CDC20, CDC25B, CDC37, CDC5L, CDCA3, CDCA8, CDH11, CDK1, CDK4, CDK5RAP3, CDK6, CDKN2D, CDKN3, CEBPG, CELF2, CENPC, CENPE, CENPF, CENPH, CENPN, CENPS, CENPU, CEP135, CEP295, CEP55, CEP57, CERCAM, CERS4, CFAP298, CFL1, CFP, CGREF1, CHCHD3, CHD1, CHD3, CHMP4A, CHPT1, CHRDL1, CHURC1, CIAO2A, CIBAR1, CIDEA, CILP, CISD1, CISD2, CISD3, CKAP2L, CKAP4, CKAP5, CKB, CKS1B, CLASP2, CLDND1, CLEC12A, CLIC1, CLK1, CLN6, CLPB, CLSPN, CLTA, CLTB, CLU, CMIP, CMTM3, CMTM6, CMTM8, CNBP, CNIH4, CNN3, CNOT1, CNP, CNPY3, CNTN1, CNTRL, COL12A1, COL14A1, COL15A1, COL16A1, COL1A1, COL1A2, COL2A1, COL3A1, COL4A1, COL4A2, COL5A3, COL6A1, COL6A2, COL6A6, COLEC12, COMMD6, COMMD9, COMT, COPS3, COPS5, COPS6, COPZ2, COQ10B, COQ8A, CORO1A, CORO2B, COTL1, COX17, COX4I1, COX5A, COX5B, COX6A1, COX6B1, CPNE8, CPQ, CPSF6, CPVL, CPXM1, CRABP1, CRABP2, CRACDL, CREB3L1, CREB5, CRISPLD1, CRISPLD2, CRLF3, CRYBB1, CRYBG1, CS, CSDE1, CSE1L, CSF1, CSF1R, CSNK1A1, CSNK2B, CSPG4, CSRP1, CSRP2, CST3, CST7, CSTB, CTDSP1, CTHRC1, CTLA4, CTNNB1, CTSA, CTSB, CTSC, CTSF, CTSH, CTSK, CTSS, CTSZ, CTTN, CUEDC2, CXCR4, CXCR6, CYB5R3, CYBC1, CYFIP2, CYGB, CYP7B1, CYSTM1, CYTIP, DAB2, DAD1, DAG1, DARS1, DAXX, DAZAP2, DBF4, DBI, DBN1, DBNL, DCN, DCTN2, DCTPP1, DDAH2, DDIT4, DDOST, DDRGK1, DDX21, DDX27, DDX39B, DDX3X, DDX46, DDX5, DDX51, DDX6, DEF6, DEK, DENND1C, DEPDC1B, DERA, DERL1, DERL3, DGKA, DHRS11, DHRS4, DHRS7, DHX36, DIAPH1, DIAPH3, DKC1, DKK2, DLGAP5, DLK1, DLX2, DNAH1, DNAH11, DNAJA1, DNAJA2, DNAJB9, DNAJC3, DNAJC7, DNAJC9, DNASE2, DNPH1, DOCK1, DOCK10, DOCK11, DOCK2, DOCK8, DOK1, DPAGT1, DPF2, DPP3, DPP4, DPT, DPY30, DPYSL3, DRAM2, DRAP1, DSTN, DTYMK, DUSP1, DUSP11, DUSP12, DUSP2, DUSP5, DUT, DYNLT1, EAF2, EAPP, EBAG9, EBF2, EBP, ECHS1, ECM2, EDEM1, EDEM2, EED, EEF1A1, EEF1B2, EFEMP1, EFHD1, EFNB1, EFTUD2, EGFR, EGR1, EHMT2, EIF2B2, EIF2D, EIF2S1, EIF2S2, EIF3A, EIF3B, EIF3D, EIF3E, EIF3F, EIF3H, EIF3I, EIF3K, EIF3L, EIF3M, EIF4B, EIF4E, EIF4EBP1, EIF4H, EIF5B, ELAVL1, ELF1, ELMO1, ELOVL5, EMC2, EMC3, EMC7, EMD, EMILIN1, EMILIN2, EMP1, EMP2, EMP3, ENO1, ENPP2, ENSA, EPAS1, EPB41, EPHA5, EPHX1, ERAP1, ERGIC1, ERGIC2, ERGIC3, ERLEC1, ERP29, ERP44, ERRFI1, ESCO2, ESYT1, ETFA, ETS1, ETV1, EXOSC4, EXOSC5, EXOSC7, EXOSC8, EZH2, EZR, F3, FABP3, FABP4, FABP5, FADS2, FAM111A, FAM120A, FAM174A, FAM221A, FAM32A, FANCD2, FAP, FAS, FAT1, FBLN2, FBLN5, FBN1, FBN2, FBXO10, FCGRT, FDFT1, FEN1, FERMT2, FEZ1, FGF10, FGL2, FGR, FILIP1L, FIP1L1, FIS1, FKBP4, FLI1, FLNB, FMC1, FMNL1, FMO2, FNBP4, FNDC1, FNDC11, FNDC3A, FOLH1, FOS, FOXP3, FRG1, FRMD6, FST, FSTL1, FTL, FTSJ3, FUBP1, FUS, FUT8, FXN, FXYD1, FYB1, GABARAPL2, GADD45A, GADD45GIP1, GADL1, GALE, GALK1, GALNT6, GAPDH, GAR1, GAS7, GATA3, GFPT2, GIT2, GLCCI1, GLIPR1, GLIPR2, GLMP, GLRX3, GLRX5, GLUL, GMFG, GMNN, GMPPB, GNAI1, GNAI2, GNAI3, GNB2, GNG11, GNG2, GNPDA1, GOLIM4, GON7, GOT2, GPAA1, GPC3, GPI, GPNMB, GPR25, GPRC5A, GPX1, GPX7, GRIA3, GRN, GSN, GSPT1, GSTK1, GSTM3, GSTO1, GSTP1, GTF2H5, GULP1, GUSB, H1-1, H1-2, H1-3, H1-4, H2AJ, H2AZ1, H2AZ2, H3-3A, HACD4, HADH, HAS2, HAT1, HBS1L, HCFC1R1, HCLS1, HCST, HDAC1, HDAC11, HDGF, HEBP1, HEBP2, HEG1, HELLS, HERPUD1, HHEX, HINT1, HIPK1, HK1, HK3, HLA-DMA, HLA-DOB, HLA-DQB1, HLTF, HM13, HMCN1, HMGB2, HMGN3, HNMT, HNRNPA2B1, HNRNPAB, HNRNPD, HNRNPDL, HNRNPH1, HNRNPK, HNRNPR, HNRNPU, HNRNPUL1, HOOK3, HOXA6, HP, HP1BP3, HPGD, HPRT1, HS3ST1, HS3ST3B1, HSD17B10, HSD17B4, HSP90AA1, HSP90B1, HSPA13, HSPA4, HSPA5, HSPA8, HSPA9, HSPBP1, HSPG2, HTRA1, HUWE1, HYOU1, HYPK, ICAM3, ICMT, ICOS, ID1, ID3, IDH2, IDH3A, IDH3B, IER3, IFNAR1, IFNGR1, IFT43, IGF1, IGF2R, IGFBP2, IGFBP4, IGFBP5, IGFBP6, IGFLR1, IGSF10, IGSF3, IK, IKZF1, IKZF3, IL10RB, IL11RA, IL16, IL18, IL1RN, IL33R, IL4R, IL7R, ILF2, ILF3, IMMT, IMP3, IMPA2, IMPDH1, INCENP, INPP4B, INPP5D, INTS13, IPO5, IQGAP1, IRF1, IRF2, IRF4, IRF5, ISCU, ISLR, ITGA11, ITGA4, ITGA5, ITGAV, ITGB1, ITGB2, ITGB5, ITGB7, ITGBL1, ITIH5, ITK, ITM2A, ITM2B, ITPA, ITSN2, IVD, JAK1, JCAD, JCHAIN, JPT1, JTB, JUN, JUP, KANK1, KARS1, KAZALD1, KCNAB2, KCNJ8, KCNN4, KDELR1, KDM6B, KERA, KIF11, KIF15, KIF20A, KIF20B, KIF23, KIF2A, KIF5B, KIFC1, KIT, KLF10, KLF6, KMT2A, KMT2E, KNL1, KNTC1, KPNA2, KPNB1, KRT17, LAMA2, LAMA4, LAMB1, LAMB2, LAMP1, LAMP2, LAMTOR4, LAMTOR5, LAP3, LAPTM4A, LAPTM5, LARGE1, LARP7, LARS1, LAT, LBHD1, LBR, LCK, LCP1, LCP2, LDAF1, LDHA, LDHB, LEF1, LGALS1, LGALS3, LGMN, LIG1, LIMA1, LIMCH1, LIMD2, LIMS2, LLPH, LMAN1, LMAN2, LMNA, LMNB1, LMO2, LNPEP, LOX, LOXL1, LOXL2, LPAR1, LPIN2, LPL, LRCH4, LRP1, LRPPRC, LRRC17, LRRC59, LRRCC1, LRRN4CL, LSM2, LSM5, LSM8, LTB, LTBP1, LTBR, LUC7L3, LUM, LVRN, LY86, LY96, LYAR, LYN, LYPLA1, M6PR, MACROH2A1, MAD2L1, MAGED2, MAGOH, MAGOHB, MALSU1, MAN2A2, MANF, MAP1B, MAP4, MAP4K4, MAPKAPK2, MAPRE1, MAPRE2, MAST2, MAT2B, MATN2, MATR3, MBD1, MBNL1, MCL1, MCM2, MCM3, MCM4, MCM5, MCM6, MCM7, MCOLN2, MCTS1, MDH1, MDH2, MED25, MED28, MEDAG, MEF2C, MEST, MET, METTL9, MFAP4, MFAP5, MFNG, MFSD11, MGP, MGRN1, MGST1, MGST3, MICAL1, MICU1, MIER1, MIF, MIS18BP1, MLEC, MLST8, MMP14, MMP2, MMP21, MMP27, MNDA, MOGS, MPG, MPHOSPH10, MPLKIP, MPP1, MPST, MRC2, MRPL11, MRPL16, MRPL17, MRPL18, MRPL24, MRPL3, MRPL37, MRPL40, MRPL41, MRPL42, MRPL44, MRPL50, MRPL53, MRPL58, MRPL9, MRPS18B, MRPS23, MRPS25, MRPS26, MRPS28, MRPS35, MRPS7, MRTO4, MS4A2, MSH6, MSI2, MSN, MT-ATP8, MT-CO2, MT-CO3, MT-CYB, MT-ND4, MTDH, MTHFD1L, MTMR1, MTMR14, MTREX, MTRFR, MTSS1, MXD3, MYADM, MYBBP1A, MYBL2, MYC, MYG1, MYH9, MYL12B, MYL6, MYO1C, MYO1F, MYO1G, MYOC, MZB1, NAA38, NAP1L1, NAP1L4, NAPA, NASP, NBL1, NBN, NCAM1, NCAPD2, NCAPG, NCAPG2, NCAPH, NCAPH2, NCF2, NCF4, NCOR1, NCOR2, NDC80, NDFIP1, NDFIP2, NDN, NDRG2, NDUFA10, NDUFA2, NDUFA6, NDUFAB1, NDUFAF3, NDUFB11, NDUFB4, NDUFB6, NDUFB9, NDUFC1, NDUFS2, NDUFV2, NECAP2, NEIL3, NEK9, NELFCD, NENF, NEU1, NFKBIA, NFKBIB, NFKBID, NFKBIZ, NFYC, NGLY1, NHSL1, NHSL2, NID2, NKG7, NME1, NME2, NMRK1, NOLC1, NOP16, NOP2, NOP56, NOP58, NOPCHAP1, NOTCH4, NOX5, NPC2, NPM3, NQO1, NR1D1, NR1H3, NR3C1, NR4A1, NR4A2, NRDC, NRK, NRM, NRP1, NRROS, NSMCE3, NT5C, NT5C3B, NT5DC1, NTAN1, NTRK2, NUCB2, NUCKS1, NUCLEOLIN, NUDC, NUF2, NUMA1, NUP210, NUP50, NUP93, NUPR1, NUSAP1, OAT, OCIAD2, ODC1, OGN, OLA1, OLFML1, OLFML2A, OLFML2B, OLR1, OPHN1, ORAI1, ORAI3, ORMDL2, OS9, OSCAR, OSR1, OSR2, OSTF1, P2RY10, P4HA2, PA2G4, PABPN1, PAFAH1B3, PAIP2, PAK1IP1, PAK2, PAMR1, PAPSS1, PARP1, PARP11, PARP14, PARP4, PCBP1, PCM1, PCNA, PCNT, PCOLCE2, PCSK5, PDCD10, PDCD4, PDCD5, PDCL, PDE4B, PDGFD, PDGFRB, PDGFRL, PDIA3, PDIA4, PDIA5, PDIA6, PDK3, PDK4, PDLIM1, PDLIM4, PDLIM7, PDS5B, PDSS1, PEAR1, PEBP1, PEG3, PENK, PES1, PFDN4, PFDN5, PFKP, PGAM1, PGD, PGK1, PGLYRP1, PGM3, PHB1, PHB2, PHF14, PHF5A, PHGDH, PHLDB2, PIGQ, PIH1D1, PIK3CG, PIK3R1, PIK3R5, PIM1, PIM2, PIP4K2A, PKIB, PKM, PLAAT3, PLAC8, PLAGL1, PLAT, PLAU, PLAUR, PLBD1, PLCG2, PLGRKT, PLIN2, PLK1, PLOD1, PLPP1, PLSCR4, PLTP, PLXDC1, PML, PMPCB, PNISR, PNN, PNP, POC1A, PODN, POLA1, POLA2, POLB, POLD2, POLDIP2, POLR1D, POLR1H, POLR2C, POLR2G, PON2, POSTN, POU2AF1, PPA1, PPARG, PPIA, PPIB, PPIC, PPID, PPIG, PPIH, PPIL2, PPL, PPM1G, PPP1CB, PPP1CC, PPP1R12A, PPP1R14B, PPP1R18, PPP1R2, PPP2CA, PPP4C, PPP6C, PPP6R1, PQBP1, PRC1, PRDM1, PRDX1, PRDX4, PRDX6, PREB, PRELP, PRKAR2B, PRKD2, PRMT1, PRMT2IP, PRMT7, PROCR, PROS1, PRP4K, PRPF19, PRPF40A, PRPS1, PRR14L, PRRC2C, PRRX1, PRSS23, PRSS53, PRUNE2, PSEN2, PSIP1, PSMA3, PSMA4, PSMA6, PSMB1, PSMB11, PSMB2, PSMB3, PSMB4, PSMB6, PSMB7, PSMB8, PSMB9, PSMC2, PSMC4, PSMC6, PSMD1, PSMD11, PSMD14, PSMD4, PSMD6, PSMD7, PSMD8, PSME1, PSMG2, PSMG4, PTGER4, PTGR1, PTGR3, PTGS1, PTGS2, PTN, PTPA, PTPN13, PTPN18, PTPN2, PTPN6, PTPRA, PTPRC, PTPRD, PTRH2, PXDNL, PYCARD, QARS1, QPCT, RAB10, RAB11A, RAB13, RAB23, RAB5C, RAB8B, RAC1, RAC2, RACGAP1, RACK1, RAD18, RAD21, RAD50, RAD51, RAD51AP1, RALGPS2, RAMP2, RANBP1, RANGAP1, RAP1GDS1, RARRES1, RARRES2, RASGRP2, RASSF5, RB1, RBBP6, RBBP7, RBL2, RBM25, RBM26, RBM34, RBM42, RBM8A, RBMS1, RCN1, RCSD1, REM1, REXO2, RFC2, RFC3, RFTN1, RGCC, RGS1, RGS10, RGS11, RHEB, RHOF, RHOG, RHOJ, RIF1, RIPOR1, RIPOR2, RNASE4, RNASE6, RNASEH2B, RND3, RNF115, RNF130, RNF138, RNF167, RNF181, RNF19A, RNF5, ROCK1, RP9, RPA1, RPA2, RPA3, RPL10, RPL10A, RPL11, RPL12, RPL13A, RPL18A, RPL19, RPL23, RPL23A, RPL26, RPL26L1, RPL27, RPL32, RPL35A, RPL4, RPL41, RPL5, RPL8, RPN1, RPN2, RPP30, RPS12, RPS13, RPS15A, RPS16, RPS20, RPS21, RPS25, RPS28, RPS29, RPS3, RPS5, RPS6, RPS6KA1, RPS7, RRM1, RRP1B, RSBN1, RSF1, RSL1D1, RSL24D1, RTF1, RTF2, RTN3, RUNX1, RUNX1T1, RUVBL2, RWDD1, S100A10, S100A11, S100A4, S100A6, SAMSN1, SAP18, SAP30, SAPCD1, SAR1B, SASH3, SAT1, SCAF11, SCAF4, SCAND1, SCARA3, SCARB2, SCFD1, SCP2, SCPEP1, SDF2L1, SDHAF3, SEC11A, SEC11C, SEC23B, SEC61A1, SECISBP2, SEL1L, SELENBP1, SELENOP, SELENOT, SELL, SEMA3B, SEMA3C, SEMA4D, SEPTIN10, SEPTIN11, SEPTIN6, SEPTIN7, SERBP1, SERP1, SERPINB1, SERPINB6, SERPINE1, SERPINF1, SERPING1, SF1, SF3A1, SF3A3, SF3B4, SF3B5, SF3B6, SFPQ, SFRP4, SFT2D1, SGCE, SGK1, SGO1, SH2D1A, SH2D2A, SH3BGRL, SH3BGRL2, SH3BGRL3, SH3KBP1, SHCBP1, SHISA4, SHISA5, SHMT2, SIGMAR1, SIT1, SKA2, SKAP1, SLAMF1, SLC25A24, SLC25A3, SLC25A31, SLC25A32, SLC25A39, SLC25A5, SLC25A51, SLC25A52, SLC29A1, SLC30A7, SLC31A2, SLC35B1, SLC38A1, SLC38A12, SLC39A6, SLC3A1, SLC3A2, SLC44A2, SLC48A1, SLC66A3, SLC9B2, SLIRP, SLIT3, SMAP2, SMARCA4, SMC2, SMC3, SMC4, SMC6, SMDT1, SMIM3, SNAPIN, SND1, SNRNP200, SNRNP40, SNRPA, SNRPA1, SNRPB2, SNRPC, SNRPD2, SNRPD3, SNRPF, SNU13, SNW1, SNX2, SNX20, SNX5, SOD1, SOD3, SON, SORL1, SPAG5, SPARC, SPARCL1, SPI1, SPTAN1, SPTBN1, SQSTM1, SRGN, SRI, SRP14, SRP19, SRP54, SRP68, SRP72, SRP9, SRPK1, SRPRA, SRPRB, SRPX, SRRM2, SRSF3, SRSF4, SRSF5, SRSF7, SRSF9, SSB, SSPN, SSR1, SSR2, SSR3, SSR4, SSRP1, ST6GAL1, ST6GALNAC4, ST8SIA4, STARD4, STAT1, STEAP1, STEAP2, STIP1, STK10, STK17A, STK17B, STK4, STOM, STT3A, STXBP2, SUCLG1, SUCLG2, SULF1, SULF2, SULT1C4, SUPT4H1, SUPT5H, SVEP1, SWAP70, SYF2, SYK, SYNCRIP, SYNE2, SYNGR1, SYNGR2, SYTL1, SYVN1, TACC1, TAF15, TAGAP, TAGLN2, TANK, TAOK3, TAP1, TAPBP, TAPBPL, TAX1BP1, TAX1BP3, TBC1D10C, TBCB, TCERG1, TCF12, TCF19, TCF4, TCF7, TCF7L2, TCP1, TCP11, TCP11L2, TDRD1, TENT5A, TENT5C, TERF2IP, TES, TFPI, TFRC, TGFB1I1, TGFB2, TGFBI, TGFBR2, TGIF2-RAB5IF, THBS1, THBS2, THBS3, THOC2, THOC3, THRAP3, THUMPD3, THY1, TIAM1, TIMM17A, TIMM17B, TIMM50, TIMP1, TIMP3, TIMP4, TIPE2, TIPIN, TK1, TKT, TLN1, TM6SF1, TMBIM6, TMCO4, TMED10, TMED2, TMED3, TMEM100, TMEM109, TMEM123, TMEM154, TMEM208, TMEM258, TMEM50A, TMPRSS4, TMSB10, TMT1A, TMUB1, TMX1, TNFAIP3, TNFAIP6, TNFAIP8, TNFRSF12A, TNFRSF13B, TNFRSF17, TNFRSF1A, TNFRSF1B, TNFRSF25, TNFSF10, TNFSF12-TNFSF13, TNKS, TNKS2, TNS2, TOMM20, TOMM70, TOP1, TOP2A, TOP2B, TOX, TOX4, TP53, TPI1, TPM4, TPP1, TPR, TPST1, TPST2, TPT1, TPX2, TRA2B, TRAF3IP3, TRAM1, TRAM2, TRAPPC1, TRAPPC11, TRAPPC3, TRIM28, TRIM39-RPP21, TRIM47, TRIO, TRIOBP, TRIP12, TRIR, TSPAN13, TSPYL1, TSTD1, TUBA1A, TUBA4A, TUBB, TUBB2A, TUBB2B, TUBB4A, TUBB6, TUBGCP2, TUFM, TWF2, TXNDC11, TXNDC5, TXNIP, TYMS, TYROBP, U2SURP, UAP1, UBA2, UBA5, UBAP2, UBASH3A, UBASH3B, UBE2B, UBE2C, UBE2J1, UBE2L3, UBE2T, UBE2V1, UBL4A, UBL5, UBL7, UBXN1, UBXN11, UCHL5, UCP2, UFD1, UGDH, UGT1A1, UQCC2, UQCRB, UQCRC1, UQCRQ, UROD, USF1, USP1, USP14, USP15, USP34, USP4, USP48, UTP3, UTRN, UXT, VAMP5, VAMP8, VCAM1, VCAN, VCL, VCP, VDAC1, VDAC2, VDAC3, VIM, VIT, VKORC1, VNN1, VPS35, VPS36, VRK1, VSTM4, WAPL, WARS1, WAS, WBP11, WDFY4, WDR1, WDR11, WDR33, WIPF1, WLS, WNT2, WNT2B, WWTR1, XPO1, XRCC1, XRCC6, XRN2, YARS1, YBX3, YIF1B, YTHDC1, YWHAB, YWHAG, YWHAH, YWHAQ, ZAP70, ZBTB20, ZBTB32, ZBTB38, ZBTB46, ZC2HC1A, ZFAND6, ZFP36, ZFP36L1, ZFP36L2, ZMAT2, ZMYND15, ZNF207, ZNF277, ZNF292, ZNF296, ZNF326, ZNF335, ZNF385A, ZNF385D, ZNF593, ZNF706, ZPR1, ZRANB2, ZYX

Column: NIHMS1844634-supplement-Table_S2.xlsx-Tab_S2-Unnamed_7
Caption: clustering of the gene expression profiles identified 9 cell populations (Figures 2A and S3A; **Table S2**)
Genes (1850): AARSD1, AATF, ABCA6, ABCE1, ABCF1, ABI1, ABI3BP, ABRACL, ACAA2, ACAP1, ACAT1, ACE, ACIN1, ACLY, ACO2, ACP1, ACSBG2, ACTA1, ACTG2, ACTN1, ACTN4, ACTR1A, ACTR2, ACYP1, ADA, ADAM12, ADAM23, ADAM9, ADAMTS1, ADAMTS12, ADAMTS16, ADAMTS2, ADAMTSL1, ADAMTSL3, ADAMTSL4, ADAR, ADGRD1, ADGRG1, ADI1, ADIPOR2, ADISSP, ADM, ADORA2B, AEBP1, AGTR1, AHCTF1, AHCY, AIF1, AIMP1, AK2, AK3, AKAP12, AKAP13, AKNA, AKR1A1, AKR1B1, ALDH1A1, ALDOA, ALG13, ALG5, ALOX5AP, AMOTL2, ANAPC16, ANGPTL2, ANGPTL4, ANKFY1, ANKRD23, ANKRD44, ANLN, ANP32B, ANTXR1, ANXA1, ANXA2, ANXA3, ANXA5, ANXA6, ANXA8, AOAH, AOX1, AP1M1, AP1S1, AP5S1, APBB1IP, APEH, APEX1, APH1B, APLP2, APMAP, APOD, APP, AQP3, ARF4, ARGLU1, ARHGAP15, ARHGAP18, ARHGAP29, ARHGAP30, ARHGAP4, ARHGAP5, ARHGDIB, ARHGEF25, ARHGEF3, ARHGEF6, ARID1A, ARID4A, ARL2BP, ARL6IP5, ARL6IP6, ARPC1A, ARPC1B, ARPC2, ARPC4, ARPC5, ARPC5L, ARPP19, ARRB2, ARRDC1, ASF1B, ASGR2, ASPM, ASPN, ATAD2, ATF3, ATG101, ATIC, ATP1B1, ATP1B3, ATP2B1, ATP5F1C, ATP5F1E, ATP5MC3, ATP5PD, ATP5PF, ATP6AP1, ATP6AP2, ATP6V0B, ATP6V0C, ATP6V0D1, ATP6V1B2, ATP6V1F, ATP6V1G1, ATP8B4, AUP1, AURKA, AURKB, AXL, B2M, BAG1, BAG3, BAK1, BATF, BAX, BAZ1A, BAZ1B, BAZ2A, BBLN, BCAP31, BCAS2, BCKDK, BCL2L12, BCO2, BET1, BGN, BICC1, BIN2, BLOC1S2, BLVRA, BLVRB, BMP1, BMP6, BOC, BPI, BPTF, BRD4, BRD7, BTAF1, BTF3, BTG2, BTK, BUB3, BUD31, BZW1, BZW2, C12orf57, C1QTNF2, C1S, C22orf39, C4BPA, C5orf24, CACYBP, CADM3, CALD1, CALM1, CALM2, CALML4, CALU, CAMLG, CANX, CAPG, CAPN2, CAPN6, CAPNS1, CAPZB, CASC3, CAT, CAV1, CAVIN3, CBX5, CCBE1, CCDC12, CCDC134, CCDC167, CCDC34, CCDC80, CCDC88A, CCDC93, CCL2, CCL5, CCM2, CCN1, CCNB1, CCNB2, CCND2, CCND3, CCNE1, CCNL1, CCR4, CCT2, CCT3, CCT4, CCT5, CCT6A, CCT7, CCT8, CD14, CD2, CD200, CD247, CD248, CD27, CD28, CD302, CD320, CD34, CD37, CD38, CD3E, CD4, CD44, CD48, CD5, CD53, CD6, CD63, CD68, CD69, CD74, CD79B, CD82, CD9, CDC14B, CDC20, CDC25B, CDC37, CDC5L, CDCA3, CDCA8, CDH11, CDK1, CDK4, CDK5RAP3, CDK6, CDKN2D, CDKN3, CEBPG, CELF2, CENPC, CENPE, CENPF, CENPH, CENPN, CENPS, CENPU, CEP135, CEP295, CEP55, CEP57, CERCAM, CERS4, CFAP298, CFL1, CFP, CGREF1, CHCHD3, CHD1, CHD3, CHMP4A, CHPT1, CHRDL1, CHURC1, CIAO2A, CIBAR1, CIDEA, CILP, CISD1, CISD2, CISD3, CKAP2L, CKAP4, CKAP5, CKB, CKS1B, CLASP2, CLDND1, CLIC1, CLK1, CLN6, CLPB, CLSPN, CLTA, CLTB, CLU, CMIP, CMTM3, CMTM6, CMTM8, CNBP, CNIH4, CNN3, CNOT1, CNP, CNPY3, CNTN1, CNTRL, COL12A1, COL14A1, COL15A1, COL16A1, COL1A1, COL1A2, COL2A1, COL3A1, COL4A1, COL4A2, COL5A3, COL6A1, COL6A2, COL6A6, COLEC12, COMMD6, COMMD9, COMT, COPS3, COPS5, COPS6, COPZ2, COQ10B, COQ8A, CORO1A, CORO2B, COTL1, COX17, COX4I1, COX5A, COX5B, COX6A1, COX6B1, CPNE8, CPQ, CPSF6, CPVL, CPXM1, CRABP1, CRABP2, CRACDL, CREB3L1, CREB5, CRISPLD1, CRISPLD2, CRLF3, CRYBB1, CRYBG1, CS, CSDE1, CSE1L, CSF1, CSF1R, CSNK1A1, CSNK2B, CSPG4, CSRP1, CSRP2, CST3, CST7, CSTB, CTDSP1, CTHRC1, CTLA4, CTNNB1, CTSA, CTSB, CTSC, CTSF, CTSH, CTSK, CTSS, CTSZ, CTTN, CUEDC2, CXCR4, CXCR6, CYB5R3, CYBC1, CYFIP2, CYGB, CYP7B1, CYSTM1, CYTIP, DAB2, DAD1, DAG1, DARS1, DAXX, DAZAP2, DBF4, DBI, DBN1, DBNL, DCN, DCTN2, DCTPP1, DDAH2, DDIT4, DDOST, DDRGK1, DDX21, DDX27, DDX39B, DDX3X, DDX46, DDX5, DDX6, DEF6, DEK, DENND1C, DEPDC1B, DERA, DERL1, DERL3, DGKA, DHRS11, DHRS4, DHRS7, DHX36, DIAPH1, DIAPH3, DKC1, DKK2, DLGAP5, DLK1, DNAH1, DNAJA1, DNAJA2, DNAJB9, DNAJC3, DNAJC7, DNAJC9, DNASE2, DNPH1, DOCK1, DOCK10, DOCK11, DOCK2, DOCK8, DOK1, DPAGT1, DPF2, DPP3, DPP4, DPT, DPY30, DPYSL3, DRAM2, DRAP1, DSTN, DTYMK, DUSP1, DUSP2, DUSP5, DUT, DYNLT1, EAF2, EAPP, EBAG9, EBF2, EBP, ECHS1, ECM2, EDEM1, EDEM2, EED, EEF1A1, EEF1B2, EFEMP1, EFHD1, EFNB1, EFTUD2, EGFR, EGR1, EHMT2, EIF2B2, EIF2D, EIF2S1, EIF2S2, EIF3A, EIF3B, EIF3D, EIF3E, EIF3F, EIF3H, EIF3I, EIF3K, EIF3L, EIF3M, EIF4B, EIF4E, EIF4EBP1, EIF4H, EIF5B, ELAVL1, ELF1, ELMO1, ELOVL5, EMC2, EMC3, EMC7, EMD, EMILIN1, EMILIN2, EMP1, EMP2, EMP3, ENO1, ENPP2, ENSA, EPAS1, EPB41, EPHA5, EPHX1, ERAP1, ERGIC1, ERGIC2, ERGIC3, ERLEC1, ERP29, ERP44, ERRFI1, ESCO2, ESYT1, ETFA, ETS1, ETV1, EXOSC4, EXOSC5, EXOSC7, EXOSC8, EZH2, EZR, F3, FABP3, FABP4, FABP5, FADS2, FAM111A, FAM120A, FAM174A, FAM221A, FAM32A, FANCD2, FAP, FAS, FAT1, FBLN2, FBLN5, FBN1, FBN2, FCGRT, FDFT1, FEN1, FERMT2, FEZ1, FGF10, FGL2, FGR, FILIP1L, FIP1L1, FIS1, FKBP4, FLI1, FLNB, FMC1, FMNL1, FMO2, FNBP4, FNDC1, FNDC3A, FOLH1, FOS, FOXP3, FRG1, FRMD6, FST, FSTL1, FTL, FTSJ3, FUBP1, FUS, FUT8, FXN, FXYD1, FYB1, GABARAPL2, GADD45A, GADD45GIP1, GADL1, GALE, GALK1, GALNT6, GAPDH, GAR1, GAS7, GATA3, GFPT2, GIT2, GLCCI1, GLIPR1, GLIPR2, GLMP, GLRX3, GLRX5, GLUL, GMFG, GMNN, GMPPB, GNAI1, GNAI2, GNAI3, GNB2, GNG11, GNG2, GNPDA1, GOLIM4, GON7, GOT2, GPAA1, GPC3, GPI, GPNMB, GPR25, GPRC5A, GPX1, GPX7, GRIA3, GRN, GSN, GSPT1, GSTK1, GSTM3, GSTO1, GSTP1, GTF2H5, GULP1, GUSB, H1-1, H1-2, H1-3, H1-4, H2AJ, H2AZ1, H2AZ2, H3-3A, HACD4, HADH, HAS2, HAT1, HBS1L, HCFC1R1, HCLS1, HCST, HDAC1, HDGF, HEBP1, HEBP2, HEG1, HELLS, HERPUD1, HHEX, HINT1, HIPK1, HK1, HK3, HLA-DMA, HLA-DOB, HLA-DQB1, HLTF, HM13, HMCN1, HMGB2, HMGN3, HNMT, HNRNPA2B1, HNRNPAB, HNRNPD, HNRNPDL, HNRNPH1, HNRNPK, HNRNPR, HNRNPU, HNRNPUL1, HOOK3, HOXA6, HP, HP1BP3, HPGD, HPRT1, HS3ST1, HS3ST3B1, HSD17B10, HSD17B4, HSP90AA1, HSP90B1, HSPA13, HSPA4, HSPA5, HSPA8, HSPA9, HSPBP1, HSPG2, HTRA1, HUWE1, HYOU1, HYPK, ICAM3, ICMT, ICOS, ID1, ID3, IDH2, IDH3A, IDH3B, IER3, IFNAR1, IFNGR1, IFT43, IGF1, IGF2R, IGFBP2, IGFBP4, IGFBP5, IGFBP6, IGFLR1, IGSF10, IGSF3, IK, IKZF1, IKZF3, IL10RB, IL11RA, IL16, IL18, IL1RN, IL33R, IL4R, IL7R, ILF2, ILF3, IMMT, IMP3, IMPA2, IMPDH1, INCENP, INPP4B, INPP5D, INTS13, IPO5, IQGAP1, IRF1, IRF2, IRF4, IRF5, ISCU, ISLR, ITGA11, ITGA4, ITGA5, ITGAV, ITGB1, ITGB2, ITGB5, ITGB7, ITGBL1, ITIH5, ITK, ITM2A, ITM2B, ITPA, ITSN2, IVD, JAK1, JCAD, JCHAIN, JPT1, JTB, JUN, JUP, KANK1, KARS1, KAZALD1, KCNAB2, KCNJ8, KCNN4, KDELR1, KDM6B, KERA, KIF11, KIF15, KIF20A, KIF20B, KIF23, KIF2A, KIF5B, KIFC1, KIT, KLF10, KLF6, KMT2A, KMT2E, KNL1, KNTC1, KPNA2, KPNB1, KRT17, LAMA2, LAMA4, LAMB1, LAMB2, LAMP1, LAMP2, LAMTOR4, LAMTOR5, LAP3, LAPTM4A, LAPTM5, LARGE1, LARP7, LARS1, LAT, LBHD1, LBR, LCK, LCP1, LCP2, LDAF1, LDHA, LDHB, LEF1, LGALS1, LGALS3, LGMN, LIG1, LIMA1, LIMCH1, LIMD2, LIMS2, LLPH, LMAN1, LMAN2, LMNA, LMNB1, LMO2, LNPEP, LOX, LOXL1, LOXL2, LPAR1, LPIN2, LPL, LRCH4, LRP1, LRPPRC, LRRC17, LRRC59, LRRCC1, LRRN4CL, LSM2, LSM5, LSM8, LTB, LTBP1, LTBR, LUC7L3, LUM, LVRN, LY86, LY96, LYAR, LYN, M6PR, MACROH2A1, MAD2L1, MAGED2, MAGOH, MAGOHB, MALSU1, MAN2A2, MANF, MAP1B, MAP4, MAP4K4, MAPKAPK2, MAPRE1, MAPRE2, MAST2, MAT2B, MATN2, MATR3, MBD1, MBNL1, MCL1, MCM2, MCM3, MCM4, MCM5, MCM6, MCM7, MCOLN2, MCTS1, MDH1, MDH2, MED25, MED28, MEDAG, MEF2C, MEST, MET, METTL9, MFAP4, MFAP5, MFNG, MFSD11, MGP, MGRN1, MGST1, MGST3, MICAL1, MICU1, MIER1, MIF, MIS18BP1, MLEC, MLST8, MMP14, MMP2, MMP27, MNDA, MOGS, MPG, MPHOSPH10, MPLKIP, MPP1, MPST, MRC2, MRPL11, MRPL16, MRPL17, MRPL18, MRPL24, MRPL3, MRPL37, MRPL40, MRPL41, MRPL42, MRPL44, MRPL50, MRPL53, MRPL58, MRPL9, MRPS18B, MRPS23, MRPS25, MRPS26, MRPS28, MRPS35, MRPS7, MRTO4, MS4A2, MSH6, MSI2, MSN, MT-ATP8, MT-CO2, MT-CO3, MT-CYB, MT-ND4, MTDH, MTHFD1L, MTMR1, MTMR14, MTREX, MTRFR, MTSS1, MXD3, MYADM, MYBBP1A, MYBL2, MYC, MYG1, MYH9, MYL12B, MYL6, MYO1C, MYO1F, MYO1G, MYOC, MZB1, NAA38, NAP1L1, NAP1L4, NAPA, NASP, NBL1, NBN, NCAM1, NCAPD2, NCAPG, NCAPG2, NCAPH, NCAPH2, NCF2, NCF4, NCOR1, NCOR2, NDC80, NDFIP1, NDFIP2, NDN, NDRG2, NDUFA10, NDUFA2, NDUFA6, NDUFAB1, NDUFAF3, NDUFB11, NDUFB4, NDUFB6, NDUFB9, NDUFC1, NDUFS2, NDUFV2, NECAP2, NEIL3, NEK9, NELFCD, NENF, NEU1, NFKBIA, NFKBIB, NFKBID, NFKBIZ, NFYC, NGLY1, NHSL1, NHSL2, NID2, NKG7, NME1, NME2, NOLC1, NOP16, NOP2, NOP56, NOP58, NOPCHAP1, NOTCH4, NOX5, NPC2, NPM3, NQO1, NR1D1, NR1H3, NR3C1, NR4A1, NR4A2, NRDC, NRK, NRM, NRP1, NRROS, NSMCE3, NT5C, NT5C3B, NT5DC1, NTAN1, NTRK2, NUCB2, NUCKS1, NUCLEOLIN, NUDC, NUF2, NUMA1, NUP210, NUP50, NUP93, NUPR1, NUSAP1, OAT, OCIAD2, ODC1, OGN, OLA1, OLFML1, OLFML2A, OLFML2B, ORAI1, ORAI3, ORMDL2, OS9, OSCAR, OSR1, OSR2, OSTF1, P2RY10, P4HA2, PA2G4, PABPN1, PAFAH1B3, PAIP2, PAK1IP1, PAK2, PAMR1, PAPSS1, PARP1, PARP14, PARP4, PCBP1, PCM1, PCNA, PCNT, PCOLCE2, PCSK5, PDCD10, PDCD4, PDCD5, PDCL, PDE4B, PDGFD, PDGFRB, PDGFRL, PDIA3, PDIA4, PDIA5, PDIA6, PDK3, PDK4, PDLIM1, PDLIM4, PDLIM7, PDS5B, PDSS1, PEAR1, PEBP1, PEG3, PENK, PES1, PFDN4, PFDN5, PFKP, PGAM1, PGD, PGK1, PGLYRP1, PGM3, PHB1, PHB2, PHF14, PHF5A, PHGDH, PHLDB2, PIH1D1, PIK3CG, PIK3R1, PIK3R5, PIM1, PIM2, PIP4K2A, PKIB, PKM, PLAAT3, PLAC8, PLAGL1, PLAT, PLAU, PLAUR, PLBD1, PLCG2, PLGRKT, PLIN2, PLK1, PLOD1, PLPP1, PLSCR4, PLTP, PLXDC1, PML, PMPCB, PNISR, PNN, PNP, POC1A, PODN, POLA1, POLA2, POLB, POLD2, POLDIP2, POLR1D, POLR1H, POLR2C, POLR2G, PON2, POSTN, POU2AF1, PPA1, PPARG, PPIA, PPIB, PPIC, PPID, PPIG, PPIH, PPIL2, PPL, PPM1G, PPP1CB, PPP1CC, PPP1R12A, PPP1R14B, PPP1R18, PPP1R2, PPP2CA, PPP4C, PPP6C, PPP6R1, PQBP1, PRC1, PRDM1, PRDX1, PRDX4, PRDX6, PREB, PRELP, PRKAR2B, PRKD2, PRMT1, PRMT2IP, PRMT7, PROCR, PROS1, PRP4K, PRPF19, PRPF40A, PRPS1, PRR14L, PRRC2C, PRRX1, PRSS23, PRSS53, PRUNE2, PSEN2, PSIP1, PSMA3, PSMA4, PSMA6, PSMB1, PSMB2, PSMB3, PSMB4, PSMB6, PSMB7, PSMB8, PSMB9, PSMC2, PSMC4, PSMC6, PSMD1, PSMD11, PSMD14, PSMD4, PSMD6, PSMD7, PSMD8, PSME1, PSMG2, PSMG4, PTGER4, PTGR1, PTGR3, PTGS1, PTGS2, PTN, PTPA, PTPN18, PTPN2, PTPN6, PTPRA, PTPRC, PTPRD, PTRH2, PXDNL, PYCARD, QPCT, RAB10, RAB11A, RAB13, RAB23, RAB5C, RAB8B, RAC1, RAC2, RACGAP1, RACK1, RAD18, RAD21, RAD50, RAD51, RAD51AP1, RALGPS2, RAMP2, RANBP1, RANGAP1, RAP1GDS1, RARRES1, RARRES2, RASGRP2, RASSF5, RB1, RBBP6, RBBP7, RBL2, RBM25, RBM26, RBM34, RBM42, RBM8A, RBMS1, RCN1, RCSD1, REM1, REXO2, RFC2, RFC3, RFTN1, RGCC, RGS1, RGS10, RHEB, RHOF, RHOG, RHOJ, RIF1, RIPOR1, RIPOR2, RNASE4, RNASE6, RNASEH2B, RND3, RNF115, RNF130, RNF138, RNF167, RNF181, RNF19A, RNF5, ROCK1, RP9, RPA1, RPA3, RPL10, RPL10A, RPL11, RPL12, RPL13A, RPL18A, RPL19, RPL23, RPL23A, RPL26, RPL26L1, RPL27, RPL32, RPL35A, RPL4, RPL5, RPL8, RPN1, RPN2, RPP30, RPS12, RPS13, RPS15A, RPS16, RPS20, RPS21, RPS25, RPS28, RPS29, RPS3, RPS5, RPS6, RPS6KA1, RPS7, RRM1, RRP1B, RSBN1, RSF1, RSL1D1, RSL24D1, RTF1, RTF2, RTN3, RUNX1, RUNX1T1, RUVBL2, RWDD1, S100A10, S100A11, S100A4, S100A6, SAMSN1, SAP18, SAP30, SAPCD1, SAR1B, SASH3, SAT1, SCAF11, SCAF4, SCAND1, SCARA3, SCARB2, SCFD1, SCP2, SCPEP1, SDF2L1, SDHAF3, SEC11A, SEC11C, SEC23B, SEC61A1, SECISBP2, SEL1L, SELENBP1, SELENOP, SELENOT, SELL, SEMA3B, SEMA3C, SEMA4D, SEPTIN10, SEPTIN11, SEPTIN6, SEPTIN7, SERBP1, SERP1, SERPINB1, SERPINB6, SERPINE1, SERPINF1, SERPING1, SF1, SF3A1, SF3A3, SF3B4, SF3B5, SF3B6, SFPQ, SFRP4, SFT2D1, SGCE, SGK1, SGO1, SH2D1A, SH2D2A, SH3BGRL, SH3BGRL3, SH3KBP1, SHCBP1, SHISA4, SHISA5, SHMT2, SIGMAR1, SIT1, SKA2, SKAP1, SLAMF1, SLC25A24, SLC25A3, SLC25A39, SLC25A5, SLC29A1, SLC30A7, SLC31A2, SLC35B1, SLC38A1, SLC38A12, SLC39A6, SLC3A1, SLC3A2, SLC44A2, SLC48A1, SLC66A3, SLC9B2, SLIRP, SLIT3, SMAP2, SMARCA4, SMC2, SMC3, SMC4, SMC6, SMDT1, SMIM3, SNAPIN, SND1, SNRNP200, SNRNP40, SNRPA, SNRPA1, SNRPB2, SNRPC, SNRPD2, SNRPD3, SNRPF, SNU13, SNW1, SNX2, SNX20, SNX5, SOD1, SOD3, SON, SORL1, SPAG5, SPARC, SPARCL1, SPI1, SPTAN1, SPTBN1, SQSTM1, SRGN, SRI, SRP14, SRP19, SRP54, SRP68, SRP72, SRP9, SRPK1, SRPRA, SRPRB, SRPX, SRRM2, SRSF3, SRSF4, SRSF5, SRSF7, SRSF9, SSB, SSPN, SSR1, SSR2, SSR3, SSR4, SSRP1, ST6GAL1, ST6GALNAC4, ST8SIA4, STARD4, STAT1, STEAP1, STEAP2, STIP1, STK10, STK17A, STK17B, STK4, STOM, STT3A, STXBP2, SUCLG1, SUCLG2, SULF1, SULF2, SULT1C4, SUPT4H1, SUPT5H, SVEP1, SWAP70, SYF2, SYK, SYNCRIP, SYNE2, SYNGR1, SYNGR2, SYTL1, SYVN1, TACC1, TAF15, TAGAP, TAGLN2, TANK, TAOK3, TAP1, TAPBP, TAPBPL, TAX1BP1, TAX1BP3, TBC1D10C, TBCB, TCERG1, TCF12, TCF19, TCF4, TCF7, TCF7L2, TCP1, TCP11L2, TDRD1, TENT5A, TENT5C, TERF2IP, TES, TFPI, TFRC, TGFB1I1, TGFB2, TGFBI, TGFBR2, TGIF2-RAB5IF, THBS1, THBS2, THBS3, THOC2, THOC3, THRAP3, THUMPD3, THY1, TIAM1, TIMM17A, TIMM17B, TIMM50, TIMP1, TIMP3, TIMP4, TIPE2, TIPIN, TK1, TKT, TLN1, TM6SF1, TMBIM6, TMCO4, TMED10, TMED2, TMED3, TMEM100, TMEM109, TMEM123, TMEM154, TMEM208, TMEM258, TMEM50A, TMPRSS4, TMSB10, TMT1A, TMUB1, TMX1, TNFAIP3, TNFAIP6, TNFAIP8, TNFRSF12A, TNFRSF13B, TNFRSF17, TNFRSF1A, TNFRSF1B, TNFRSF25, TNFSF10, TNFSF12-TNFSF13, TNKS2, TNS2, TOMM20, TOMM70, TOP1, TOP2A, TOP2B, TOX, TOX4, TP53, TPI1, TPM4, TPP1, TPR, TPST1, TPST2, TPT1, TPX2, TRA2B, TRAF3IP3, TRAM1, TRAM2, TRAPPC1, TRAPPC3, TRIM28, TRIM39-RPP21, TRIM47, TRIO, TRIOBP, TRIP12, TRIR, TSPAN13, TSPYL1, TSTD1, TUBA1A, TUBA4A, TUBB, TUBB2A, TUBB2B, TUBB4A, TUBB6, TUBGCP2, TUFM, TWF2, TXNDC11, TXNDC5, TXNIP, TYMS, TYROBP, U2SURP, UAP1, UBA2, UBA5, UBAP2, UBASH3A, UBASH3B, UBE2B, UBE2C, UBE2J1, UBE2L3, UBE2T, UBE2V1, UBL4A, UBL5, UBL7, UBXN1, UCHL5, UCP2, UFD1, UGDH, UGT1A1, UQCC2, UQCRB, UQCRC1, UQCRQ, UROD, USF1, USP1, USP14, USP15, USP34, USP4, USP48, UTP3, UTRN, UXT, VAMP5, VAMP8, VCAM1, VCAN, VCL, VCP, VDAC1, VDAC2, VDAC3, VIM, VIT, VKORC1, VNN1, VPS35, VPS36, VRK1, VSTM4, WAPL, WARS1, WAS, WBP11, WDFY4, WDR1, WDR33, WIPF1, WLS, WNT2, WNT2B, WWTR1, XPO1, XRCC1, XRCC6, XRN2, YARS1, YBX3, YIF1B, YTHDC1, YWHAB, YWHAG, YWHAH, YWHAQ, ZAP70, ZBTB20, ZBTB32, ZBTB38, ZBTB46, ZC2HC1A, ZFAND6, ZFP36, ZFP36L1, ZFP36L2, ZMAT2, ZMYND15, ZNF207, ZNF277, ZNF292, ZNF296, ZNF326, ZNF335, ZNF385A, ZNF385D, ZNF593, ZNF706, ZPR1, ZRANB2, ZYX

Column: NIHMS1844634-supplement-Table_S11.xlsx-Tab_S11-Unnamed_4
Caption: interactions (Huttlin et al., 2017), we found that FSTL1 binds to several WNT proteins (**Table S11**)
Genes (30): ADAM33, ADGRG5, CHST8, DEFA1, DEFB121, DNASE2B, FBXL14, FBXO6, FCGR3B, IL12A, INSL6, LRRC4C, LYPD1, LYZL2, PRELP, PRG3, SCGB1D1, SCGB1D2, SCGB2A2, SERPINB11, SGCA, TAFA4, TM2D3, TMCO6, WNT10B, WNT4, WNT5A, WNT7A, XCL1, ZPBP2
